Paper: PMC9587669
Gene lists read by software from the paper's tables and supplementary files (Rummagene). Names were converted to human gene symbols, whatever the organism studied; row order is not kept.

Column: 13046_2022_2506_MOESM3_ESM.xlsx-Sheet1-Gene
Caption: manufacturer’s instructions. Reverse transcription (RT) was performed with High Capacity cDNA Reverse Transcription Kit (4**3**)  Additional file 3: Supplementary Table S3
Genes (35): SDK2, RPL13A, ATF3, MARS1, STRA6, TULP1, GINS2, ATF4, BUB1B, CRX, KLHL29, TUBB, BMF, MYC, OTX2, GUCA1C, KIF21B, HERPUD1, AURKB, AUTS2, CENPW, RRM1, LRP8, CPLX3, SSBP3, DDIT3, ORC1, DUT, PPP1R15A, PSMB5, ZNF385A, ARL4D, IGF2BP3, ERN1, CDK1
